Gene lists read by software from the paper's tables and supplementary files (Rummagene). Names were converted to human gene symbols, whatever the organism studied; row order is not kept.

Genes (94): ABCA1, ADAMTS1, ADCYAP1, AMHR2, ANTXR2, ARHGDIA, ASH1L, BIN1, BMAL1, BMP7, C3, C4BPA, CAPS, CBS, CBX3, CCDC68, CD46, CDH11, CDKN1C, CENPB, CENPH, COL6A3, CR1, CSF1, CSF1R, DDR1, DLGAP5, DNAH11, EPHA1, ESR1, F13A1, FCER1G, FGA, FGG, FKBP4, FOXA2, FOXD1, FSHR, FUT2, FZD4, GHR, HMX3, HORMAD1, HOXA11, IDO2, IL15, IL6ST, ITGB3, KDM3B, KHDC3L, LIF, LPAR3, MECOM, METRNL, MMP10, MMP9, MRC1, NCOA1, NCOA2, NCOA6, NLRP10, NLRP2, NLRP5, NLRP7, NOS3, OSBPL5, PADI6, PARL, PER1, PIF1, PLCD4, PRDM1, PRL, PRLR, PTGS1, PTGS2, REXO4, ROR1, ROR2, S1PR3, SLC13A1, SRC, STAT5B, SWSAP1, SYCP3, TLE6, TLR3, TNC, TSHR, TYR, TYROBP, WNT5A, WNT6, WNT7A
Column: Table1.DOCX-0-Gene
Caption: Click here for additional data file

Genes (28): ADAMTS1, ARHGDIA, ASH1L, BIN1, C3, CENPB, DDR1, F13A1, FGA, FKBP4, FOXA2, FSHR, KHDC3L, LPAR3, MMP10, MMP9, NLRP2, NOS3, OSBPL5, PARL, PER1, REXO4, ROR2, S1PR3, SLC13A1, SRC, TNC, TYR
Column: Table1.DOCX-1-Gene
Caption: Click here for additional data file

Genes (24): ADAMTS1, ARHGDIA, ASH1L, BIN1, C3, CENPB, DDR1, FKBP4, FSHR, LPAR3, MMP10, MMP9, NLRP2, NOS3, OSBPL5, PARL, PER1, REXO4, ROR2, S1PR3, SLC13A1, SRC, TNC, TYR
Column: fgene-12-746082.nxml--Gene
Caption: 29 variants of 24 candidate genes from the RPL-associated gene set in 26 patients (**Table 2**)  The other heterozygous candidate variants identified by whole-exome sequencing in patients with recurrent pregnancy lossADAMTS1NOS3S1PR3ASH1LBIN1LPAR3DDR1PARLSRCROR2ARHGDIATNCMMP10MMP9C3NLRP2OSBPL5CENPBPER1SLC13A1TYRREXO4FSHRFKBP4

Paper: PMC8674582
